Gene lists read by software from the paper's tables and supplementary files (Rummagene). Names were converted to human gene symbols, whatever the organism studied; row order is not kept.

Genes (2483): SF3A3 ARIH2 DAP3 PSMC1 AIF1L ZRANB2 MRPL41 CALR ACOT7 EIF2D MRPS35 PPM1F U2SURP GSPT1 ACIN1 CTH KIF3A NUP205 MYH10 PYCR2 TUBGCP3 CHID1 CPT2 ASH2L CNOT1 MKRN2 RPRD2 NSDHL CD81 AP1M1 COX5B YWHAH ABCB10 RPL8 WDR5 FLYWCH2 RRP15 IQGAP1 EMC1 EIF4E ALDOA HECTD1 SMU1 ACSL1 TNPO3 PPHLN1 MMUT EIF6 RPL23A YWHAQ NUDT15 GATAD2B ACBD3 RPL10A SCAF4 NDUFAB1 HIBCH QSOX2 PRKRA RBM17 TRMT2A GPHN FBL PSMB5 COPG1 PBDC1 PQBP1 UBE2L3 CBX1 NCAPH MCM6 SLC1A5 CIAO1 INTS14 CARS2 ABCF1 STRN4 UBLCP1 GOT1 PWP2 PYM1 TIMM9 RPL11 COA6 EIF2AK2 TPM4 HNRNPK RNPEP ZCCHC3 MTREX EIF3K ELOB SRM ORC3 PPWD1 PAICS TIMM8A ATP6V0D1 TMED2 CORO1C CIRBP LMNB2 NDUFA11 UTP15 ITPK1 DUT KPNA1 COXFA4 PFDN4 RPRD1A MAGED2 CSNK2A2 IDI1 XPO7 OSBPL9 EIF3G CTSA MTMR1 RPLP1 SCO2 PSMB7 PPP3R1 RHEB RRBP1 DDX27 TBC1D13 SCFD1 ZYX POLR2D PYGL VPS45 TLN1 WDR43 TXNDC12 COPE PRRC2B COTL1 H3C15 COPS7B ACAT1 NCAPG RTCB DHTKD1 ADRM1 ARRB2 TRIM25 DPM1 ENO2 TXNDC5 CBS ADAR FIS1 SDHA LPP COA7 CSNK1A1 ZW10 KIFBP HEXB DDX17 SMARCA5 RPRD1B DNAJA3 UMPS FKBP8 FKBP2 CAP1 SLC25A5 CYCS OGFOD1 NUCLEOLIN SURF1 CTSC DBR1 PSMC2 BTF3 SUCLG1 ANKLE2 CCT4 HPRT1 DIABLO ATPAF1 RCC1 PDCD6 RSL1D1 RBM8A DPP3 TTC4 CHMP4B RPL7L1 CRKL ABCB7 WNK1 PRP4K ZNF326 MRPS34 NUP88 RAB10 PTRH2 EDC3 PITPNA KHDRBS1 H4C1 RPL19 HSPB1 MCM4 CD2BP2 DLST PITHD1 CMTR1 ATP2A2 MCM7 PTMS HNRNPU RPA2 GGPS1 TXLNA SEC23A KIF2C ADSS2 DDX10 TSLIG3A KIF11 TRAF2 NDUFS1 GSTP1 EIF2B1 ABHD10 CDK5RAP3 HNRNPDL PDCD11 RBMX TMEM33 SFXN1 THOC3 DCAF13 ABCF2 NOP16 UBQLN1 RPN1 TSPYL1 WDR33 EXOSC9 PSMD10 PDHB PDIA6 NIBAN2 CA8 GLB1 SEPHS1 PPIL4 GSTO1 SMAP1 NAA25 ANXA5 PROCR RAB3GAP2 PCID2 DNAJA1 ARHGAP17 MFAP1 LDHA UBR4 RRM2 NDUFV2 CRTAP EFTUD2 SLC16A1 VBP1 PRRC1 HNRNPR LACTB2 AP1G1 TM9SF3 PPIG MCM5 URB1 PSAP CLIC1 MRPL1 HMGN5 YARS1 DDX24 SNX3 GNPNAT1 PSMD4 JUP IDH3A KRT18 GPD2 PML GLMN ARHGAP1 DRAP1 XPNPEP1 SHOC2 ARPC2 PPAT GLUD1 GALK1 EXOSC5 USP10 CCNB1 NOL6 CRABP2 LLGL1 TACO1 TUBB8 PPP1R10 ATXN2L SIN3A DHFR RABL3 RBBP7 UBE2T PCBP1 SPTLC1 AP2B1 DDX20 CNDP2 VCP NUP54 PPP4R2 FANCD2 RAB7A ACTL6A COQ8A LARP1 WDR1 PAPSS1 MSI2 MDH2 PRPF31 LANCL1 CHRAC1 NDUFS2 KLC1 MRPL15 HELLS AIMP2 RAB11FIP1 SHMT1 COX6B1 LONP1 TCAF1 TOP2B MRPL13 NME1 DCTN2 SRSF7 PDXDC1 LUC7L3 SUPT6H CSE1L RALY HDHD5 GSTZ1 SEC24B PSMA1 MAP2K1 TRIP6 AAGAB FUS CHP1 JMJD6 TXLNG DSG2 TRRAP DRG1 HEBP1 PKN1 POGLUT3 PUS1 NDUFA12 EGLN1 NELFB FHL3 GSR DNAJA2 TMED5 PGRMC1 DHX15 WDR75 PRPF38A MRPS27 EEF1A2 IBA57 THUMPD3 IRGQ FBXO22 ARL1 RPL15 XRCC1 PPIA RRP9 MED4 HNRNPH3 IDH3B NDUFA10 PPP1R8 NT5DC2 OVCA2 HMGB2 SGTA PRPF6 CHAMP1 GOLPH3 HLCS P4HB MRM3 NDUFS8 GOT2 RPN2 TMEM165 ANP32B TLE3 GLOD4 PTCD3 ENO1 MRPS23 SAMD4B NUP133 MRPS26 CNN3 ACADSB SPTBN1 TUBA1C TOR1A VPS51 DHX29 ZC3H13 MAVS NUP50 CCAR2 MTR PPIL1 CUL1 HK1 PUS7 PSMA5 TXNRD2 USP7 UBE3C ARHGEF2 PGAM1 COPS6 GOLIM4 CAP2 MRPS7 DAZAP1 NUDT21 HEXA PDCD4 ATP6V0A1 LGALS3BP SNW1 TIMCC IARS2 USP22 LARS1 ASCC3 HIRIP3 SMCHD1 EXOSC1 PSMA7 NOP58 ARCN1 TUBB3 ABCD3 PTBP1 CISD1 ARFGAP1 DPH2 HSPA14 PRKAR2B MRPS25 KDM3B CCDC47 AQR PRPS1 ZC3H14 RBM12B TMOD3 RPL36 GNA11 CDC23 AHSA1 GLYR1 GLS OGA BTAF1 NAT10 PACSIN2 TRMT112 STRN CNBP WTAP TTC1 BOP1 PAIP2 CDC5L HAT1 HSD17B10 TMEM14C CDK5 STXBP1 COIL COG5 PGD DFFA VPS26A KPNA6 NCAPG2 ILF2 TOMM40 TXNDC17 DYNC1LI1 WAC SRSF6 CA2 WAPL UBE2K CDC73 DCPH1 GIGYF2 LRWD1 UCK2 RACGAP1 CNN2 TCEA1 EIF2B4 PLOD1 XRN2 PPP2R1B AURKB CTPS1 HSPA4 PRPSAP1 DNAJC8 PDHA1 COPS7A HMGCS1 HGH1 PPIF GPX1 SRP19 MRPS12 TOX4 WDR12 EPRS1 STAG2 GNL3 ACSL3 BUB1B NUP58 PDXK RARS1 ACAT2 NDUFA8 MRPL39 ARL2 LYRM7 MAPRE2 CUTC CNOT9 APEH ECH1 RTCA DYNC1H1 EIF4A2 SLC7A1 CSDE1 SMC3 KARS1 YARS2 CLTA USP13 TBL1XR1 CYB5R3 RNASEH2B DNAJC9 QRICH1 ADISSP MRPL20 LAMP2 CLTC PIH1D1 PRRC2A SSR4 DTD1 RECQL PABPC1 ENOPH1 MACF1 DHX16 PRKAR2A CRMP1 GEMIN2 NDRG3 ALDH3A2 DVL2 TSR1 FASTKD4 SRSF4 NIP7 PHAX SDHD GRB2 SMNDC1 TOP2A SMAD4 DIMT1 API5 SF1 SRRM1 NACA TBCD ADSL PITRM1 GRSF1 ARF4 TIMM29 NXF1 MRPS22 ADK PSAT1 IWS1 EIF2A ATP1A1 PDIA4 ERP29 CFDP1 NDUFB3 EIF4G2 ELOC MAP2K3 NEFL GYS1 NCOA5 TCERG1 HMGN1 SET SNRPC MYO1D STT3A AKAP8L PARK7 NUFIP2 DCXR ITPA BAX CHLSN SLC3A2 NT5DC1 XPO5 TMED9 ANKRD28 GAMT PDCD2L LARP4B RPL32 OCIAD1 CCDC86 HSP90AB1 PRDX3 TKT SPART ATP6V1G1 ASS1 NUP93 PEX14 PBK COMT GAA UFSP2 TRAP1 HIBADH PSMA4 SERPINB6 GNPAT SH3GL1 GBF1 PKN2 SAMHD1 TARS2 SLC25A11 IPO4 SLC25A24 WBP2 AP2S1 GET3 ZFR ARPC1A HACL2 IQGAP2 SNX12 MOV10 PLS3 DCUN1D1 NAA10 NOP2 SRSF3 PLAA AAAS LETM1 ETFB GPSM1 RPS6 SNX27 GALNT2 SMARCC2 DYNLL1 HDAC1 AKR1B1 NTMT1 BLMH DKC1 MYG1 PGAM5 EPPK1 EIF4A3 MRPL46 RBM15 CTSB PHPT1 SCP2 HNRNPL PCNP GTF3C3 ANP32E DCAF7 MRPS2 RABL6 DUSP3 MRPS9 SRSF2 RPS8 NUP98 KNTC1 PPP1R12A ORC5 EMC2 NDUFAF2 RBM42 NOSIP ANP32A SON NOL7 PSMB6 SF3B4 MYO1B MACROH2A1 CMAS ADI1 ATP6V1H RRM1 RPS19 SEC11A WBP11 SEH1L MYDGF BUB3 VPS25 CPOX ESYT1 GTF3C1 TBL3 COX4I1 CKAP5 SRP54 PPP1CC RAB5C SNRPD2 UBXN4 DOCK7 FLOT2 RPL18A HSD17B12 AASDHPPT CLPX PCBD1 ACADVL EED RCOR1 CS LRRC59 TMX1 VPS36 NARS1 RPL9 IPO7 SNX2 MAP2K4 TCP1 OTULIN GGH LTA4H NCAPD2 DNM2 TK1 MARCKS RNF2 PFN2 YWHAB CCDC6 POLR2C TP53BP1 HYOU1 METTL1 COMMD9 MSH6 ATP5F1C MTX2 PEX19 PPP4C PRPS2 HDGF UFD1 GTF2F2 UBE3A ACLY DLD NIF3L1 AK2 PEG10 NOC2L LSM14A FANCI EXOC4 USP14 COX5A FKBP1A POLR1B NOL11 PDS5B GRHPR POLDIP2 ATP6V1C1 FKBP10 RPL28 MTAP MRPL38 RPS14 MPI AARS1 TOMM22 LSM1 TRIP12 DPH5 ACO1 POLD2 ZMPSTE24 XRCC5 NRDC RPS27 FUBP1 APEX1 NAXE SCARB2 SAMM50 FDXR CHCHD4 SRPK2 DPYSL5 TRIM26 PSMD6 PSMA6 SKIC2 ARL3 MTA2 DPP9 TOMM20 ALDH1B1 CYB5A CLINT1 PAF1 MAPK1 EXOC5 CSTF1 PRDX5 AHNAK CASK WDHD1 PSPH ARHGDIA AP2A2 CRYZ CLTB CSTF3 ARK2N MYH9 ATP5IF1 TAGLN2 METAP1 PSMG2 SURF6 SRSF5 PPP1R14C DNAJC7 PA2G4 SRA1 MAK16 AGFG1 RIC8A PUM3 MRPL10 IGBP1 REXO4 CWF19L1 NRBP1 DBN1 NME4 MRPL30 DHX30 CBR1 ATP2B1 IRS4 MRPS5 ECI2 APRT XRCC6 POLR2A UQCRB GEMIN4 RANBP1 PPP1CB SOD2 ORC2 SRP14 ACTR10 IK CHTOP USP24 CTNND1 ACP1 SAR1A RPAP3 TUBB CEBPZ AGL MRPL21 DNPEP SNAP29 MTPN APPL1 PPID HDLBP ATP5F1B SERPINH1 RAB1B RPS11 RPS28 STAM KYAT3 GLO1 CHMP7 DHCR24 NOB1 PPP2R5C LSM7 MTHFD2 CFAP298 UBE2C ALKBH5 PDXP NPLOC4 ZFPL1 SART1 NSUN2 HACL1 MED27 NCDN LARS2 H3-7 PPIH TACC3 NUP188 RANBP2 RAP1B RNF114 SKP1 AASS LSM8 PPME1 HADH CORO7-PAM16 CAB39 ALDH2 IGF2BP1 GTPBP4 MGST3 TWF1 CDKN2A VAMP7 NEK7 MCM3 CPSF3 EIF3M PSMD3 DHPS PSMD1 SNRNP200 NMT1 CNP GIT1 RPL37A RBM10 DDX39B PKM CARS1 DCTPP1 DNAJB11 DCTN4 CDC123 AP2M1 CKB YTHDC1 GLA CHERP RAB3GAP1 U2AF2 POLR2L UGP2 TIMELESS SEC24C UTP18 SBDS CBX5 EEF2 TPM3 CAPNS1 ATP5F1D PTPN11 B3GAT3 NUP155 EEF1G HDAC6 EMD GTF2F1 NMD3 HMGA2 MCMBP RBM14 LSM12 PTK7 SOD1 SCYL1 KHSRP UBAP2L PELP1 PRUNE1 HPF1 SCRIB EEF1B2 NHLRC2 TMEM11 PYGB DNTTIP2 UBR7 LDHB PHB2 ALDH18A1 AAMP PRCP FNTA RHOT2 AP3B1 ATAD2 VAT1 GSK3B GAPDH MRFAP1 IST1 THOP1 SUZ12 EDC4 RPL3 CAPZA2 PHGDH KIF2A SRSF1 POLD1 MON2 PPP2R1A UTP4 LRRFIP1 EPN1 STAT1 VPS52 TFCP2 ESD RPL34 CAPZB DIS3 UROD LARP4 USP11 EIF3D PCNA IGF2BP2 HSDL2 TUBGCP2 PRMT5 CD59 VTA1 PDCD6IP EIF4H WDR36 NOC4L SDHB DDX3X MPHOSPH10 ADD3 EXOC7 PFDN6 CMPK1 PYCR3 SEC22B PSMD14 ZC3H11A SDF4 DNMT1 ERH EEF1D CSTF2 FDX1 HADHB POLR1C POLA2 QPRT RPL22 RCC2 HAX1 TIGAR OSBPL8 SRRM2 UBQLN4 OTUB1 TIMM44 DNAJB1 LANCL2 PSMD9 CDC16 CCDC124 GSTM3 POLR2I SNX1 WDR6 PLCG1 TIMM8B M6PR ZNF622 CAMK1 BZW2 KIF5B PEBP1 LAP3 LRBA XPO1 SHMT2 NUDT16L1 AAMDC VAPB OGT ABHD14B GNB2 UBE2M NOP10 EIF5B BAG3 NCBP2 RPP30 IMPDH2 TXN MCM2 AIP RPL4 TFG PFKL OAT PCYOX1 SLC25A1 C9orf78 TRIR DYNC1I2 G3BP2 ACSL4 EIF3A CELF1 NUDT5 AHCY POR PRKDC SNRPE VDAC1 NIT1 HSPE1 GMPPB LAMTOR1 CBX3 DDX1 MRE11 GPN1 RSU1 YWHAE ABCE1 BUD31 DNAJC3 PM20D2 WDR82 LYAR POLR3A EXOSC8 PRPF4 CPSF6 ARPC3 MAPK14 CLPP NUDCD3 HSPH1 GOLM1 CDK4 PDAP1 RAVER1 PTRHD1 UBAP2 XAB2 SEC13 USP15 ZC3H4 PTPN9 LUC7L2 CARHSP1 ZNRD2 EXOC2 PSMA2 RPS29 FSCN1 NDUFB11 FKBP3 RHOA PSMF1 TRA2B COPS5 SH3BGRL CTBP2 NCKAP1 LSG1 NT5C3A HINT2 SUPT16H CCNK TFIP11 STOML2 ACTR2 RFC2 UBXN1 TOMM70 RPLP2 FAF1 SCML2 TUBGCP4 PSPC1 ARPC5 PDCL3 IRF2BP1 SNX9 WDR77 CCT5 SSRP1 PSMC4 NDUFB10 CPSF1 BCCIP SEC24A BCAP31 LRRC47 COPA NADK2 NT5C2 EPS15 UHRF1 PPA2 IMPA1 VIM GNPDA1 EIF2S2 NAPA MACROH2A2 ARIH1 CCT6A SNRPA SSBP1 SNRNP70 CAPRIN1 COPB2 ARHGEF7 MAPRE1 SUCLA2 USP39 EIF3F RBBP4 BRD3 SNRPA1 PSMA3 ATOX1 ACAD9 MTA1 TRIAP1 TPX2 DSP MMAB URB2 COMMD2 OSBP MSH2 DIP2B SUMO1 BLVRA IFIT5 CD276 IRF2BP2 UBA1 EIF4B PSMD12 MRPL19 RPS13 CDV3 EZR NOL9 HSPA4L SHTN1 PWP1 PFDN1 RPS3A MRPL28 DDB1 CRK CBR3 EML4 C12orf57 DDX42 SLC25A3 DYNC1LI2 RPL5 ANAPC7 CSTF2T RDX CCT8 PTPN1 CYFIP1 EWSR1 CDK9 CAD HNRNPUL1 MRPL11 CANX SCO1 BCAT2 BID RPL38 NUBP2 UTP25 PPP2R5D NUDC ERLIN2 FUBP3 RBBP9 CHAF1B NUTF2 MTCH2 DLG1 OSTF1 TYSND1 HINT1 NUDCD1 HBS1L CLIC4 MAP1B PRKAR1A SLC25A6 DARS1 WDR3 UBA2 SCAMP1 MRPL4 DDX18 RAD23B DARS2 RPS18 NXT1 PSMD2 MRPL53 TPRKB DYNLT3 AKR7A2 SND1 DDX47 IMPDH1 NPC2 SEC63 MRPL24 FABP5 COX15 ILK SPOUT1 PUDP HUWE1 LSM3 DDX56 METTL13 PTPA PSMB2 TIAL1 ZC3HAV1 XPOT LSS HNRNPD RAE1 PICALM GCN1 PDLIM5 DOHH GGCT PPT1 TMPO RRP12 BANF1 ASCC2 FTO ANXA6 KCMF1 SNRNP40 IDE RAD21 UNC119B SEC23IP EIF3B TRA2A POGZ PES1 PGM3 ATP5MG ALYREF HNRNPM PLS1 SAFB MDH1 ANXA7 FDFT1 GFM1 INTS3 LCP1 NUP62 MTOR DDOST ATP1B3 HDDC2 CCT7 MRTO4 PFKM POLR1A ATP5ME HARS1 UBA3 PRIM2 CAND1 DCPS RPL10 CTNNBL1 TSG101 PIN1 ATAD1 ISOC2 COPS8 GNB1 GOLPH3L RBM39 ANXA11 ACAA2 PRPSAP2 NSF HSPBP1 PRPF40A DSTN GNAI3 UBE2Z HNRNPAB GGA1 VPS53 MRPS31 MPP1 NUP37 MBD3 CFL2 DDX6 WDR18 CCDC50 PNP OSGEP DDX50 CIAPIN1 SCAF8 PAPOLA GDI1 CEP170 KDM1A EMG1 YTHDC2 PPP1R7 HNRNPH2 TIMM13 SF3B2 USP5 PFN1 U2AF1 EDF1 MRPS18B FARSA TWF2 ADNP TPP1 AHCYL1 ZC3H15 BPNT1 MYO1C FERMT2 FKBP5 GPI DDAH1 CUL2 VAPA SPC25 TTLL12 ASNS RPL7 MYL6 CPSF2 COPB1 RPS12 MANF NECAP1 EIF2B3 HK2 RCL1 SKIC8 PDIA3 BTF3L4 DNAJC11 WDR4 SIRT1 ACOX1 GNB4 HNRNPF UTP6 PITPNB RMDN1 PSMD13 ARFIP1 MRPL23 CLPB PHB1 FARP1 PPA1 FTSJ3 AIFM1 SARS2 CALU VDAC3 MYO6 HTATSF1 PEF1 OGFR GPS1 LIN7C THG1L ERI3 P4HA1 PRPF19 NUCKS1 ACO2 EIF2B5 PAK4 CHORDC1 STMN1 ELAC2 SLFN11 BRAT1 VPS4A NPEPPS GINS4 CDK2 TSN ZNF207 NUP85 EEA1 NLE1 LYPLAL1 SCAMP3 ADPGK PLD3 CASP3 IGF2BP3 CCNT1 GRN MRPL3 RPL27A SRSF9 UQCR10 RAB14 GABARAPL2 MCAT SYMPK SYAP1 SEC16A CZIB NIPSNAP2 FH RFC5 TIMM50 PRDX4 FIP1L1 KGD4 FASN GDI2 PFDN5 COPS3 HARS2 NDUFV1 GINS3 CNOT11 MCTS1 EIF3J SMC4 HNRNPA3 KPNB1 PGP PRKCSH VIRMA PAFAH1B3 HACD3 TRMT1 ERP44 IPO5 SARM1 HEXIM1 RPL24 GAPVD1 ARID1A EIF3I CUL4A TRIM33 MSI1 SCAF11 UPF1 VPS29 NDRG1 CHMP5 RFC3 FKBP4 RAD50 RRP1 RO60 BRCC3 CADM1 LGALS3 NVL CDC42 LIN28B AKR1A1 SUPT5H TRMT1L VCL SF3A2 FDPS USP9X TIMM23 MRPL45 MIF FAF2 RPS6KA3 CAPZA1 TOMM34 GMPPA EXOSC10 APOBEC3C HMG20A NOLC1 MTCH1 HDHD2 MAT2A PPP6R3 ENAH SPRYD4 NCSTN OTUD5 EIF3E PSMD8 PDS5A CIAO2B PNPT1 RUVBL1 PGK1 TM9SF2 GNE UBE2G2 SAFB2 PCM1 TFAM TXNDC9 RPS15A NUP214 AK4 IARS1 TBCE NNT NTPCR RPL12 KCTD12 NUBP1 TYMS BRD2 BASP1 COPS4 IFT27 CKS1B REEP5 TFRC LIG3 UFC1 NUDT12 ENSA MRRF NAA50 EIF4E2 COA4 ELP3 DBI DIDO1 GTF2I HMGA1 BSG VRK1 PRKCI CYFIP2 SUGT1 ANAPC5 ADPRS CAST DHX9 MAP4 CDC37 SFPQ RPS24 AKAP12 ATP5PD HSPD1 GTPBP1 SF3B6 OLA1 ELAVL1 RPL21 EIF2B2 MTX1 AATF DCP1A UCHL1 PELO GATAD2A NLN GCLC CLUH SMC1A OCLN SRP72 PSIP1 CBFB CLNS1A ZPR1 HNRNPH1 EIF4G3 CDC40 RPL30 MRI1 ATG4B NKRF IDH3G ACOT13 TPI1 NIPSNAP1 NASP IRAK1 EXOSC4 LSM4 GORASP2 SELENBP1 HINT3 GPKOW LAMB1 ME2 ALDH9A1 SMARCC1 PPP1R14B GLG1 FLII BRIX1 KATNB1 TIPRL ELOF1 VPS33A NDUFB5 RELA DENR GTF2A1 CYC1 CUL3 OXSR1 NAP1L4 YBX3 NPM3 OGDH RPL18 BYSL MRPL16 MTHFD1L PANK4 TRUB1 MAPK3 PSMC5 LASP1 NSA2 UBE2Q1 SRPK1 SCYL2 FAHD1 UBA6 CTPS2 PSME1 BCS1L YES1 RPS4X AGPS ALDH5A1 HEBP2 GABPA SMS EXOSC7 SLC25A4 TERF2IP PURA S100A10 PNPO YTHDF2 NUP160 VDAC2 GUK1 HSP90B1 ABRACL FAM50A STX7 MAT2B SURF4 PRMT1 GSK3A MIPEP RBM22 MRPS30 EXOSC6 SCIN PSMG1 ZNF703 RPA3 UQCRH RNPS1 SPTBN2 DPF2 HADHA NANS PPP2R2A GLUL NAE1 YWHAZ GTF3C5 NHERF1 FAM120A EBNA1BP2 EIF3H BAIAP2L1 KPNA2 VPS4B PDCD5 GART TRMT10C GEMIN6 COX17 CARM1 HSBP1 TNPO1 RABGGTB SNRPD1 KLC2 FEN1 DBT CSK PARP1 WDR11 AP1B1 UBTF RELCH TALDO1 HSPA9 NEK9 TRIM28 EHD1 PPP6C WASHC5 CNOT3 THOC1 ATP6V1F GMPS AGK UCHL3 YKT6 TP53 NUDT1 UFM1 CNOT2 RPL29 ME1 DTYMK UNC119 AKT2 LAGE3 RAB18 AFDN ADH5 RPL23 RAB21 BLVRB MEMO1 RPL6 ATXN10 ETFA G6PD RPS3 DPY30 PODXL PFAS ISOC1 TXNRD1 SPTLC2 PTBP3 DR1 DPYSL3 FARSB RFC4 LAS1L ISYNA1 SORD LIG1 MRPL44 RBM12 SRPRA RPS25 RPL35A LRRC40 GRWD1 UBL4A ANAPC1 TPR ASRGL1 SLIRP PAIP1 PHF5A PGM1 HYPK PRCC TES ERO1A ATP6V1A AAR2 CLASP2 PSMB1 RPS6KA1 LSM2 CTTN AARS2 SH3GLB1 TXNL1 SERBP1 HNRNPA0 C1orf35 SKIC3 FAU CPD KIF1A NUP43 TPT1 PLRG1 MEPCE NUMA1 PGLS NDUFA9 CCT3 DDX23 TSFM ACTR1A TMEM43 PRPF8 TST AP3D1 EMC8 SGTB MTHFD1 MCCC2 ANKHD1 STK24 CHAF1A SMARCA4 UTP14A AFG3L2 ATP5PB PTMA UBR5 STXBP2 ZMYM4 POLR2E MESD NAMPT UBE4A FECH DDX41 ATRX NPM1 MARCKSL1 MRPL37 FXR1 TAF15 GTF3C2 PRDX2 RPS17 TSLIG3B SMC2 CTSD LMAN1 PAWR CCDC12 IDH2 RRP1B CPVL UBE2N SPR HNRNPLL USO1 NDUFS3 STUB1 KAT7 SEC23B CHD4 INA RCN2 SMARCAD1 RPS27A RCN1 DPYSL4 PRDX1 GTF3C4 HDGFL2 TPD52L2 SQSTM1 SAP30BP QNG1 LGMN SAAL1 LIMA1 MRPL50 GPX4 PRMT3 PFKP TARS1 PEA15 H1-10 C1QBP UQCC2 SNX5 ACOT9 RPL27 HEATR1 PMPCA KTN1 QKI PREP HNRNPC SNX6 COLGALT1 CUL4B PAK1 MTPAP ADD1 TBCB PMPCB COPS2 ECD BCAT1 NUDCD2 RNASEH2A NCBP1 AFG2A TUFM PSMC6 DCK PRIM1 CACYBP ALDH1A2 SEC31A EPB41 HSD17B4 SRI POFUT1 SARNP SDF2L1 SLC25A13 AIMP1 COPZ1 AK1 SH3GLB2 VPS35 GHITM TNPO2 TMED4 LRPAP1 YRDC CETN2 NUP35 DDI2 RBBP5 SRSF10 LRRC41 JPT1 CPSF7 PDE12 PABPN1 MPG PTGES2 RPS16 LRPPRC STK26 IPO9 PCMT1 SRP68 HAGH MYCBP TRIM24 RB1 PRDX6 PPP6R1 PLIN3 PSMB4 AP3S1 STAU1 WARS1 RPL7A CORO1B CFL1 ACTN1 RNF20 CAPN2 EIF3L ACAA1 COASY IDH1 RAD23A TRIP13 GFPT1 UBA5 METTL3 MAD2L1 GTF2B SSU72 HEATR3 PSMB3 THOC6 PPIB LPCAT1 OCIAD2 PIP4K2C COPG2 CFAP20 SF3A1 HSPA5 TOP1 MATR3 GBA1 PCYT1A SLC4A1AP SCRN1 NUP153 PPP4R3A RPS7 UGDH CEP43 UQCRC1 RAP1GDS1 DLAT UGGT1 CRLF3 ATP5PF MDC1 NOP56 GCLM GSS RPS15 DERA MMS19 SLC2A1 PRKAG1 CMBL RPS2 RTRAF LAMP1 DCTN3 DDX39A PSMC3 APMAP NIT2 SLK KPNA3 G3BP1 ACACA SNRPD3 EIF4A1 NXN NME3 DPYSL2 STRBP SMG9 CTR9 PAK2 ILF3 DHX36 RACK1 ARF6 GEMIN5 SDCBP ARF5 VARS1 UQCRC2 CAT THOC5 NONO HMOX2 PIN4 NUP107 ATIC GNL1 SRSF11 PRPF38B RNH1 GLRX5 RBM26 CD2AP SRRT UAP1 GNAS PSME3 TBCA HIKESHI TUBB6 MPST PI4KA CENPV SSB PPP1CA PPP5C TELO2 GLRX3 HSPA6 IPO11 POLR2H ECHS1 TEX10 YEATS4 MAP2K2 BZW1 TMED10 CYRIB BROX NFYC GIPC1 FLOT1 BCAS2 PUM1 SAE1 ABCF3 ALDH7A1 STRAP RAB1A ALDH6A1 HMGB1 RPS21 PSME2 ORC4 BABAM2 UBE2S UFL1 LUC7L UBFD1 EHD4 DNM1L ALDOC LYPLA2 RAB4A DIAPH1 ZNF428 CCT2 COX6C CRNKL1 TRAPPC3 POLR2M DEK IGF2R MRPS6 PNO1 HSP90AA1 NENF FLAD1 POLDIP3 PMM2 CTNNA1 NUDT19 PRRC2C GRPEL1 RNASEH2C YLPM1 MRPL9 EXOSC3 TECR DNAAF5 CSRP1 SAP18 PMVK SMARCB1 ZC3H18 SUB1 LAMTOR3 PAFAH1B2 CTNNB1 EMC7 PREPL POLR2B AP2A1 DNPH1 KRI1 NCLN ITGB1 CLASP1 CAPN1 DCUN1D5 LMAN2 SART3 RMDN3 PEPD PSMD7 TRAFD1 PPM1G P3H1 DDX5 CPNE3 HDAC2 WDR44 CCAR1 GET4 RRS1 YBX1 RPA1 RBM25 ATP6V1B2 RPSA MRPL47 SF3B1 RAB35 PDLIM1 CHAC2 MYBBP1A FXR2 DDX21 ACTR3 NDUFA5 BAG2 APOO RPS9 DYNLRB1 CKAP4 WDR41 YWHAG CUTA SETD3 CSRP2 PGM2 UNC45A AP3M1 LSR GM2A LMNB1 MDN1 HGS MKI67 SF3B3 STIP1 EIF2S1 IPO8 CKS2 POLE BRK1 ANKFY1 GID8 ETF1 EPHX1 SMARCE1 POLA1 ATAD3A MAP1S CTBP1 PSMD11 PRKCA HMBS TXN2 THOC2 RPL13 SF3B5 RPS5 THRAP3 MSN LEO1 EIF5 RANGAP1 EXOSC2 RUVBL2 PDCD10 KLC4 IVD RNF40 ACTR1B INF2 PNN UBE2O RPAP1 RPL35 RPS23 PFDN2 S100A11 PLPBP ATP5F1A CPNE1 RIF1 ATP6V1E1 TJP1 TJP2 KIF23 OXCT1 ELP1 SP1 CHCHD3 PAFAH1B1 UNG UBXN7 PTGES3 TIMMDC1 RPL14 CNOT7 KPNA4 HMGB3 GANAB NSFL1C ATP5PO RBM3 PHF6 SKP2 TBC1D15 ATP5MK STK39 ELP2 STK4
Column: Table1.xlsx-B2eL9A_I_vs_B2eWT_I-Gene_names

Genes (384): CPSF2 MAGED2 PSMD3 ASS1 HDAC6 HARS2 NSF AASS PSME1 PDHA1 EMD NPC2 ACTR3 GATAD2B UROD HDHD5 SLC1A5 SRRM1 HMGB2 HSPA9 MSH6 DCXR PM20D2 KIF5B GEMIN5 AP2A2 MRPS25 COLGALT1 SDHA U2AF1 CHORDC1 IDE RAB10 VAPB GDI1 RALY ARF5 ACAT1 PMPCB NME4 YARS1 COMT TTLL12 CKAP4 DDI2 TPP1 CHMP4B PRMT1 PRKCSH DNM2 GAPDH PHB1 ETFA PFKL PYGL DDX47 TRMT10C HARS1 ZC3HAV1 HSD17B10 POR DSG2 IPO8 RAE1 THOC2 DYNC1LI1 RPS27 EEF1G LDHB ATP5ME SNRPA USP5 GANAB COPG1 TYMS CCT4 TCP1 FABP5 ISYNA1 LCP1 CDK5 ALDH1B1 HACL2 SSU72 PFDN5 MAP1B TIPRL TPD52L2 GAA MIPEP MRPL30 CETN2 MACROH2A1 FKBP1A ITPK1 SAMHD1 ENO1 IDH3B CCT7 LIN28B TOMM70 SUPT5H ARF4 SLC25A13 VIM TES WDR43 CCT3 CBFB ALDH2 PRDX6 MRPL11 SLC7A1 ALDOA CCT2 PSMD4 NUDT5 IARS2 IARS1 NDUFB11 ZCCHC3 ACOT7 TYSND1 ABHD14B PDCD6IP HSPA4L TOP1 PSMD11 HIBCH LRPPRC RPS28 DBN1 BPNT1 AK1 COPS2 IGF2BP2 COPS7A PEA15 TWF1 CSTF1 PFDN1 DHTKD1 OGDH ALDH18A1 C12orf57 PSMD1 RPL27 FKBP5 MAPK14 PFDN4 SLC25A1 YWHAQ CLTC HSP90AA1 BZW1 CTPS1 AHCY TXNDC5 CANX MAPRE1 TOP2A RHOA ELOB ANXA6 TRIP13 AAMP STT3A HYOU1 WDR6 PES1 RBM39 PSMC5 HSP90B1 RPS13 RBM25 COPS4 BRD2 MRPS6 XRCC1 COASY CDKN2A HEATR1 FSCN1 RPS2 BCAP31 MRPL47 DARS2 MRFAP1 PIP4K2C NAA10 EIF3A ATP2A2 SRRM2 TALDO1 GINS4 FLOT2 FKBP4 SLC25A24 CADM1 UGGT1 TXNL1 ALDH5A1 CRMP1 HSDL2 PYCR2 CKB AKAP12 SNRPA1 EEF2 EPRS1 PHB2 SBDS PLD3 AKR1B1 KPNA2 TECR AIF1L SDF4 ETFB NAPA YWHAB PSMF1 PPP2R5D TPI1 CNP SLC16A1 TPT1 PRKCA SEC23A DIAPH1 DTD1 BLMH FANCD2 MRPS27 TNPO2 SNX5 NENF RIF1 EIF6 KPNB1 PA2G4 HK2 XPNPEP1 PITPNA UQCR10 SEC23IP RPL22 PLAA DNAJC7 NNT CD59 GNE YARS2 SQSTM1 ARF6 SORD CCT5 SMARCC1 EXOSC9 CCDC86 PRKDC NANS ITPA CACYBP ITGB1 PDIA6 LRRC40 STOML2 PELP1 CSE1L PTPN1 HAGH RAB3GAP2 ELOC BAX PDIA3 CA2 PSMD13 PGD KCTD12 PCYOX1 PROCR RAB3GAP1 LRPAP1 EMC1 COPE EIF3J ECH1 SLK YBX3 UNC119 CCDC50 PSMA6 SCIN PNPO FANCI PDLIM5 DIDO1 IMPDH1 NEFL OXCT1 ATP1A1 DHCR24 CFDP1 FLOT1 TMEM43 PYGB KIF3A RCN2 NASP ALKBH5 FAM120A IMPDH2 SHMT1 MTA1 ADI1 PMPCA LMNB1 SNX3 GFPT1 RPS8 NXN NSFL1C NDRG1 UBE2M AP3M1 GART PGM2 PCNA PRPS2 NSDHL TP53BP1 CRNKL1 GPD2 PPA1 CTSA ACOX1 NDRG3 HACD3 SEC24C PRDX2 EEF1A2 IDH1 STAU1 ARRB2 STK4 IDH3A OGA GNPDA1 AAR2 PGAM1 MAVS CYB5R3 NCOA5 ERLIN2 DPYSL5 CCT6A G6PD BAG2 PTK7 APEH ANKFY1 CHTOP XRN2 RPL10A PRDX1 APMAP SEC31A KRT18 ADH5 ATP1B3 CISD1 DDX6 RNF114 NMD3 UCHL1 EPPK1 EIF2A PDIA4 CPSF3 CUL3 TOMM34 RPRD1B PFKP
Column: Table1.xlsx-Unique_for_Induced-Gene_names

Paper: PMC12034931
